Source: Rummagene, which extracts columns of genes from supplementary tables. Genes are given as human symbols even where the study used another organism, and not in the table's order.

Genes (1237): GLS2, NAA16, THBD, ACTG1, IL13RA1, MORC1, FBXO39, TMPRSS6, HLA-DOA, TRIB2, IL10RB, CCL28, CD8A, HDC, C2CD4B, CSF3R, PRAME, COX7A2L, CSF2, IMP3, IL27RA, FZR1, FCGR2B, PIWIL1, SLC25A37, KIR3DL1, IRF4, NFKBIA, UQCRB, CSRP2, FATE1, UBASH3A, CDA, PSAT1, NR4A3, CD40LG, TGFB3, CYTH1, XAGE5, FLT3LG, FFAR2, PIK3IP1, HHLA2, SELL, MDH1, XCR1, MMP12, MAGEA2, ITGAM, NOL11, IL10RA, GAGE2A, BMP2K, CCR8, SPA17, MAGEC1, AIF1, TIPE1, CAVIN2, HSDL2, TNFSF14, GNG7, IGFBP5, LAMC1, ADPRH, CD180, HCST, CSF2RB, SOCS2, HRH1, HLA-C, MYC, PIWIL2, LILRB1, DOCK11, TNFRSF25, PTGES2, APOBEC3A, ACADM, CXCL8, LRP1, SCG2, PQBP1, FCGR2A, BRIP1, CCL17, ZCRB1, GLYR1, CD37, FSTL1, ADAM12, ASB2, SSH1, IFNAR1, SIGLEC7, IL12A, POTEE, SPIB, LTK, IL11RA, MAGEA8, GAGE12D, IRAG2, CCL19, TNFAIP8, CTSD, TSGA10, RAET1E, CLEC17A, HCLS1, ADORA2A, KIR2DL3, NIBAN3, TNFRSF11B, ACSL4, CD79B, IL37, CYP27A1, PRDX1, GPR183, THADA, IL18R1, TIGIT, GM2A, CD274, PAG1, DDX17, CCL16, F12, PROK2, GZMB, ATM, EXOC6, SKAP1, F11R, CSF1, ITGA9, TNFSF8, RTKN2, CYLD, OTOA, IFFO1, HLA-DRA, CXCL2, COL5A3, TIMM13, CXCL17, TNFRSF10D, DDX55, SSX4, ITGB2, COL23A1, MAGEC3, RRP12, CD302, ARHGAP30, CXCL5, CD276, IL16, TGFB1I1, CLEC1A, MAGEA4, KDR, CR2, CCL3, TNFSF13, CTAG1B, IL1RAP, SIRPA, MPZL1, ENC1, CD4, BZW2, CCL15, RGS1, HLA-DMB, BATF, BMPR1B, BMP10, TEX14, HSPB6, BCL11B, CTCFL, GPR18, BLK, RYR1, NOS2, IL7, CX3CL1, IFNL1, FCN1, BMP7, MAGEH1, SELP, LONRF3, HAVCR1, FGF7, CCL7, TGFBI, NRP2, PILRA, IL1RN, PLAC1, TNFRSF18, AKR7A3, HTR2B, ILK, NCF1, INKA2, MICB, CD22, NETO2, TCL1A, MGAM, FCRLA, CXCL14, DOK2, FCER1G, MAGEA11, IL36R, MPEG1, IL36G, S100A12, IL7R, PNOC, NFAT5, TSLP, TNFRSF12A, CTSG, RCSD1, CD300E, TSSK6, CSF2RA, ABCD1, RGS16, PTGS2, SLAMF1, CXCR4, GAB3, TAP1, AMT, SPAG4, CD244, DAPK1, IDO2, PAX5, CD19, LAYN, SLCO6A1, BMP8A, ZAP70, CFLAR, ANK1, NLRC3, TRADD, GPSM3, CREB1, CXCL13, CD1A, ASGR1, MAGEC2, TNFRSF13C, GLUD1, TACSTD2, SPEF2, SORL1, CASP5, CD27, CDH2, CXCL11, EVI5, FGF18, CD84, LAG3, PLAC8, IL34, PRSS50, IGF1, IL11, ATAD2, GEMIN6, NLRP4, KIRREL3, STEAP4, IL1R1, SSX3, HLA-DQB1, B3GALNT1, CD36, ADCY9, CXCR2, BASP1, IL18RAP, TMEFF2, FBXO30, KRT23, ALCAM, IL3RA, FCRL5, TGFB2, NCAM1, ARMC3, CHST12, FUCA1, ILDR2, IL33, FKBP4, CCL4L2, KIF2C, TNFRSF1A, TLR8, CCR5, DPP4, L1CAM, PNPLA6, BMP5, ACRBP, TNFSF13B, CALR3, ABAT, SASH3, IL12B, BIRC3, GPATCH2, FCRL1, CTSZ, PIK3CD, IL24, LGALS9, DHFR, ERBB3, RPS7, KIF11, PHLDA1, VSIR, S100A4, TRAF1, SLC6A4, CD300LF, RHOA, CTAGE1, CYRIA, IL13, SLC35F2, MS4A6A, IL1RAPL1, GRIN1, HFE, CREB3L4, IL23A, MAGEA1, IL32, S100A8, FKBP1A, EPOR, THUMPD2, TDRD6, CD48, CCL4, CCR6, ENG, PARVG, HELLS, TIPE2, SETD7, PDE6C, SEC14L1, NKG7, CNR1, PDCD1LG2, ATIC, ISM2, IL6ST, STAT5B, CBX6, RNF145, NCOA4, ADAM8, IL21R, CD101, TIPE3, SIGLEC1, STAT4, TNFRSF11A, TOX4, SLC18A2, ILDR1, NUCB2, BST1, DUSP14, TDRD1, IL1RAPL2, SIGLEC14, TOGARAM2, NEFL, TNFSF12, LGMN, CLEC4A, SRA1, IFNGR2, CASP3, KLRF1, TEKT5, TNFRSF17, GAGE4, GSS, PHRF1, CD44, SELPLG, CST7, MAGEA6, GNAI1, FRAT2, KLRG1, CDKN3, CD38, CDC5L, GPR25, CD177, F13A1, TAL1, ACTL8, FST, TNFRSF10A, LYPD6B, IL22RA1, IGSF6, SIK1, LILRB5, GSTA4, LAX1, BMP2, B3GALT2, TXNIP, IL1B, RETREG1, CD3D, HACL2, AHCYL1, MMP15, ARX, SIGLEC5, BTN2A2, SPAG1, GIPR, LAMP3, FASLG, C1QC, RPL37A, DLEU7, RNF128, SLA, MYL6B, GDE1, ASGR2, ALDH3A2, BMP6, PLAU, IL33R, GCNT1, CXCR6, IKZF1, PTGIR, CRTC2, ANKRD10, CARD8, IL17RC, ENPP1, CXCL12, NT5E, ST8SIA4, SLC15A3, CRISP2, HS3ST3B1, SELE, AQP3, DOC2B, B3GAT1, TGFBR3, MAPK7, MINPP1, CCL14, GBP3, CCL25, LEPROT, IGF2, CADM1, IFT80, XAGE1B, LAT, NXF2, UBD, RDX, MPL, MAGEA3, TNF, NFE2L3, LDHC, ELOVL4, GZMK, CCL21, CORO1A, TNFSF9, FCRL6, NPL, TPSB2, ADAM28, ADGRE3, PAGE2B, MICAL3, IL15RA, VSIG4, FOSB, IL5, NME8, GABARAP, TPK1, GUSB, IARS1, RGS22, CLCN5, FN1, PKM, MARCKSL1, CLTB, ATP5F1B, CTBS, ETV7, FZD2, AQP9, CHRNA6, DCAF12, ZNF282, ANKRD22, DAZAP2, BLTP2, NRP1, C3AR1, TEX101, HLA-DPB1, FPR1, TGFB1, DOCK9, AKAP3, PRKCQ, AHSA1, LCP2, LGALS1, ROPN1, HLA-DQA2, AIM2, CXCL6, FERMT3, TEX264, WNT5B, GPR65, PKD2L2, ABHD3, KANK2, SSX5, TFEC, TNIP2, BCL2L1, LSP1, CCL27, HIGD1A, AXL, BTNL8, LIPA, FCGR3A, DEPDC5, NECTIN2, CCR1, IL17RD, RNF17, RNF141, CD1D, ICAM2, HORMAD1, KIR3DL2, TTK, PDPN, TNFSF10, CCL23, IRF1, PRSS23, TMEFF1, ILF2, CEP290, CCRL2, METTL21A, ABTB1, CDH3, FPR2, TRAF3, RRAGB, TNFRSF6B, ITIH2, PELO, DRC2, CETN3, AMPD2, BCL6, IL26, CRTC3, TPTE, LY9, PBK, GAGE12J, CHST15, UPP1, IL17B, CEACAM3, CCNB1, TRAF3IP3, IL23R, ADAMTS3, BMP1, NCR1, ICAM3, TNFRSF9, TAPBP, UBA52, HSD11B1, DKKL1, TGFBRAP1, C1orf162, COX6B2, IFNGR1, LRRC42, PLA2G4A, CD247, TREM1, APOL3, MS4A1, RPS24, HLA-A, GIMAP7, CDK5R1, ILKAP, CCR2, PVRIG, CLEC2D, DLC1, MAGEB6, P2RX5, CD200R1, ZNF165, EPO, KNL1, BMI1, NPTN, CSF1R, HLA-DOB, TREM2, CHST2, TMT1A, HS3ST1, IFNG, CXCL3, IVNS1ABP, IL9R, DYNLL1, TNFSF18, NR6A1, DAB1, ITGA4, LAMP2, TIPIN, IFI16, RIPOR2, ARHGAP15, P2RY8, STAP1, MAL, C5AR2, FOXP3, EXO1, DOCK2, COL4A4, NFATC2IP, YBX2, CCL11, FRMD4A, IL6R, HEMGN, GMPR, MIA2, GRSF1, IL1A, BMPR1A, TNFAIP6, TMEM108, CNPY4, HUNK, MRC1, BMP4, IL31RA, ATP6V1B2, ITGAL, SLAMF9, REPS1, FANCA, CNPY3, SH2D1A, PTPRCAP, ADRM1, NCKAP1L, C1orf54, ATP5F1A, VTCN1, RAE1, CD8B, ANXA5, GATM, FADD, XCL1, HLA-DMA, METRNL, OIP5, VDR, LIMA1, CAPG, CCNA1, DGKH, KSR1, IL13RA2, IL6, ATP6V1A, BST2, MAGEA12, CCR9, F5, FTL, CD28, CTPS1, RRAGD, DUSP6, NUF2, RNF125, MAK, IFNAR2, SSX1, RAB27B, EMP1, SSX2, PAGE5, MLST8, THEMIS2, SPNS1, EIF4A1, CX3CR1, CD53, HIVEP2, KIF20B, FYB1, CASP1, TMEM184C, NOL4, CLEC9A, CENPF, ACP5, P2RY14, GZMA, CD96, HLA-B, KIR2DS4, TLR9, B2M, IL2RA, SOX5, SIGLEC6, ZBTB38, ACAP1, GPRC5C, LRRC32, MNDA, HORMAD2, RAB38, IL12RB2, DAPK2, TBX21, DLL4, KIR2DL1, OGT, CD83, CD69, VNN2, SP100, CEP55, FAM133A, STAB1, CFH, LDB3, BTLA, CLEC7A, CCR10, CCDC88A, JAK1, SAMSN1, TNFRSF21, PTGER2, CNR2, PTPRJ, RNASE2, CD163, IL18BP, PRC1, IDH3A, FCAR, IL4R, SYCE1, TPPP2, NOTCH3, MMD, CCL18, AICDA, IL20RB, MOCOS, GNLY, ADA2, XAGE3, PDE4B, SIRPG, CD160, HAPLN3, ARHGAP25, NAB1, IDO1, SLAMF6, S100A9, KLHL6, EXOSC9, IKZF2, TARP, KNTC1, CSE1L, CCR7, VCAM1, IL10, MICA, FMR1NB, LMNB1, CD68, LY6K, ATP10D, SPCS3, WIPF1, CXCL9, CD3G, HLA-E, TREML4, CAGE1, CDC7, DARS1, XCL2, ABCA1, CD33, ITGB4, HS2ST1, TGFA, PTPRC, FCGR2C, GLIPR1, IL2, ZEB2, SFXN3, CD207, CD55, CTLA4, CXCL1, HLA-DQA1, ARHGAP10, IL22RA2, SH3KBP1, ABCB1, CCDC110, PTRH2, CASQ1, TNFAIP2, CD52, BMP3, CSAG1, KDM4C, CD109, MFNG, TNFRSF10C, SMAD4, CT47B1, CDK5, RPS9, CFHR3, ERI1, RALB, SPAG6, FUT5, GPAT2, HSPB9, TMPRSS3, CALD1, CXCR3, CRYBB1, TMBIM6, LAIR2, LILRA5, CD7, GZMH, TNFRSF4, IL17RA, SIT1, LCK, KRT86, CAMTA1, ODF2, DAPP1, SDCBP, ACTN4, DPYD, MFAP3L, PRF1, XPO6, EIF1, GPT2, IL17C, FABP1, AHNAK, PDIA4, GATA3, IL17RE, FUT4, CXCR5, HLA-DQB2, HVCN1, SSTR3, CD63, HLA-DPA1, TAF7L, GZMM, PVR, CMA1, STAT1, CD47, SMCO4, ADAMTS12, SIGLEC9, INPP5D, NDFIP2, VAMP5, CNOT9, KLHL21, CXCL10, CD80, CSAG2, CT55, C1QB, IL2RG, PSAP, CEBPA, CLEC5A, KLHL7, ICOS, MAN1B1, NCF4, ENTPD5, TNFRSF10B, ETS1, SNURF, CTSC, TNFSF15, ELMO2, ITK, HSPA6, CCL24, IL4I1, CD86, TFDP3, MAEL, FES, IRF5, CSTA, TNFRSF14, C5orf15, PSMC4, VNN1, CXCR1, ICOSLG, KRT80, ZCCHC2, UPK3A, EIF3M, BMP8B, PAGE4, ITGA2B, KLRK1, HDGFL2, RBM46, CA2, CFL1, LY75, ITM2C, P2RY10, CRTAM, CD70, CSNK2A2, GREM2, DAXX, LTA, TMED2, MAGEA9B, CCDC62, MAGEB1, SPAG9, CFP, PDCD6, SPAG8, CCL8, VIM, STAT5A, CHRM3, CCL5, DDX53, AKNA, TNFAIP3, PORCN, CLIC2, NTRK1, ANKRD45, STAC, NOCT, CD72, IL17D, CXCL16, GRB2, SPAG17, CD2, FCGR3B, CTAG2, CD79A, TMIGD2, DDX43, KLF5, ESCO2, NDUFB9, HAVCR2, MAGEB2, IGSF11, PDCD1, SIGLEC10, DAB2, SLC7A7, LAIR1, HLA-DRB5, FCRL2, CCL3L1, IHO1, LIME1, TNFSF12-TNFSF13, TNFSF11, MAGED1, IL1R2, KLRD1, TNFRSF13B, TREML1, CREB5, PAGE2, ARHGAP9, CDHR1, TGFBR2, KLRC1, FABP5, ST3GAL6, RARA, BMPR2, DACH1, CD3E, CFHR1, GPR27, CDC25C, TRAF3IP2, DYRK2, ALOX15, CLIC3, ATP5MG, GPR137B, GIMAP4, GATA2, CCR4, SERTAD2, CCT6B, MARCO, FCRL3, CD151, ENTPD1, HEY1, SH2D6, CMKLR1, CCL26, IFITM2, BBS12, TYRO3, DNAJC12, FYN, HTATIP2, TRAT1, TNFRSF19, TAGAP, OSBPL1A, SAV1, BACH2, SLC35B3, IL20, FCGR1A, ADGRE1, IL20RA, TGFBR1, EVI2B, GIMAP5, CD209, GPR171, GASK1B, HLA-DRB1, PGGHG, FGF2, IL12RB1, RUNX2, PAGE1, ILF3, FCER1A, ITGB1, INPP5F, TEX15, BAGE, CPA3, TNFSF4, CCNA2, MBP, EMP3, BMPER, ARL1, STX4, ADAT2, STING1, CSTB, HDAC9, CD40, OFD1, PTGDR2, C1GALT1C1, FURIN, HAL, ALDH9A1, CYBB, ULBP1, IL5RA, RBMS3, CSF3, CLEC4C, MMP25, LST1, STK10, BTN3A2, HLA-G, TNFRSF1B, CLEC10A, CAPZA1, KDM5B, TAP2, CD14, GFPT2, LAPTM4B, HSPA4, PDGFRL, PRSS55, RNASE3, IL15, MS4A4A, AHCYL2, DUSP2, TULP2, LPXN, IL2RB, CCL2, SIGLEC8, C2CD4A, TFRC, USP9Y, CABYR, MSRB1, CCL3L3, CD59, SPP1, LCORL, RUBCN, CCL20, IL18, BCL2, CCL13, TNFRSF8, CD300LB, FOSL1, LTC4S, XRCC6, MS4A2, PLEK, CTSS, CCL22, COL4A1, IL17REL, BIRC5, RAB1A, IL17RB, DBNL, CPM, ALDH1A2, CYP27B1, CCR3, EGR3, ELMOD3, IFNLR1, HK3, TNFAIP1, TBC1D10C, GPX1, PRKCB, ACTR3, GIMAP6, HLA-F, EZH2, HOXA1, CTNNA2, PTGS1, CD200, CD6, HNMT, AKT3, CHST7, IL27
Column: Table_2.xlsx-Sheet1-Supplementary_2_Correlation_of_ASRGL1_with_various_immune_signatures
Caption: we analyzed the correlation between immune-related genes and ASRGL1. The results are shown in **Supplementary Table 2**  Correlation of ASRGL1 with various immune signatures  Click here for additional data file

Genes (38): KIR3DL1, KIR2DL4, GATA3, IL17A, IL10, STAT5B, CCL2, KIR2DL3, IRF5, STAT1, IL21, HLA-DPB1, CD19, IL13, IFNAR2, HLA-DQB1, CD2, KIR3DL3, STAT4, STAT6, MS4A4A, KIR2DS4, STAT3, BCL6, CD86, HLA-DRA, VSIG4, CD79A, CD8B, KIR3DL2, KIR2DL1, CCR7, HLA-DPA1, CD68, CD163, CD8A, CD3E, CD3D
Column: fonc-11-680070.nxml--Gene_markers
Caption: the correlation between immune cells and ASRGL1 was not significant in STAD tissues ( **Table 4**)  Correlation analysis between ASRGL1 and markers of immune cells in GEPIANormalPCD86CD11bCCR7CD68IL-10IFN-γ(IFNG)STAT1T-bet(TBX21)TNF-α(TNF)STAT6CCR8STAT5BTGF-β(TGFB1)CTLA4PD-1(PDCD1)TIM-3(HAVCR2)

Paper: PMC8267417
